Paper: PMC3857338
Source: Rummagene, which extracts columns of genes from supplementary tables. Genes are given as human symbols even where the study used another organism, and not in the table's order.

Column: epi-8-584.nxml--UCSC
Caption: The top 10-ranking CpG sites significantly associated with plasma total homocysteine are shown in **Table 1**  Table 1. The top 10-ranking of CpG sites significant associated with plasma homocysteineLRRC29GATA4MAS1LFRMD4A-SENP7C11orf73CHFR
Genes (6): MAS1L FRMD4A CHFR GATA4 HIKESHI SENP7
